Gene lists read by software from the paper's tables and supplementary files (Rummagene). Names were converted to human gene symbols, whatever the organism studied; row order is not kept.

Genes (68): FAIM CCNA2 WEE1 VWA5A CTSB MYC NEK6 CDK2AP1 GADD45B EFHC1 FBXO5 MYBL2 APAF1 PLAAT4 PHLDA1 BUB1B CDC45 CYCS MKI67 MCM5 CCNB1 TNFRSF8 MAP3K20 CRADD SERPINB2 RECK AVEN ATF5 SULF1 RYR1 FASLG CXCR4 HK2 CSE1L CCNB2 BTG2 ARHGAP20 PLK1 BCL10 SIAH2 E2F8 IL2RA ACVR1C FAS AURKA HMGB1 ATM IL10 SPP1 IFI6 BIRC5 CDCA3 RIPK1 BTG1 BCAT1 IKZF1 SRSF2 LTA STEAP3 NME1 TP53 CASP9 NLRP1 CLU BCLAF1 CCR4 CDC25A DHRS2
Column: leu2010315a.nxml--Symbol
Caption: cells left untreated focusing on how the intrinsic pathway is activated during LBH589-induced apoptosis (**Table 1**)  Microarray analysis of HuT102 cellsSPP1DHRS2SERPINB2CASP9BTG2CYCSCLUCTSBGADD45BPHLDA1EFHC1IFI6NLRP1LOH11CR2ARARRES3ARHGAP20BCL10BTG1ACVR1CFASLGRECKSIAH2APAF1ATMCRADDRIPK1LTAIL10TNFRSF8CCR4IL2RATP53IKZF1CCNB1FASMKI67CDC2PLK1SULF1BIRC5CDK2AP1AVENMCM5CDC25AMYBL2MYCBUB1BCDCA3FAIMATF5WEE1BCAT1CCNA2STEAP3ZAKCCNB2FBXO5HMGB1NEK6RYR1SFRS2AURKABCLAF1CXCR4E2F8CDC45LCSE1LHK2NME1

Paper: PMC3089964
